Paper: PMC6510994
Source: Rummagene, which extracts columns of genes from supplementary tables. Genes are given as human symbols even where the study used another organism, and not in the table's order.

Column: pnas.1901695116.sd04.xlsx-Sheet1-Colon; pnas.1901695116.sd05.xlsx-Sheet1-Colon
Genes (610): ROCK2, VWA3A, TFDP1, MMP19, ZNF415, ADORA1, SKAP1, TIGD3, OGDH, MFGE8, FILIP1, OSBPL1A, TOR1AIP2, RFC1, FGF2, USP48, IKZF2, LHX6, CSTF2T, NEK1, MARS2, PIEZO2, CA3, HELQ, CCBE1, HSPA4L, RHOQ, ZNF326, N4BP1, MAP3K3, CYP11A1, GALK2, DBT, ATP1B4, BLTP3A, CAPN12, ANKRD1, CENPE, RBM12B, PAQR6, PRR14L, CEP95, PABIR1, MOCOS, HIF1A, ZNF567, DZIP1L, KLHL6, CHRD, PCM1, MMP17, GPI, FRG1, FBXO34, STAG1, AMPH, CNOT1, GIGYF1, PAX2, ZNF680, KLF8, TAL1, ARAF, TDRD1, DSG2, CACNA2D2, LCOR, ZNF266, PAXIP1, MYEF2, NLRP9, KCNJ2, COL6A5, SPOPL, CYSLTR2, ITGA5, TUBA3E, CALCRL, FGD1, GTPBP10, NECTIN1, FOXN2, IL21R, NEMF, CDHR4, ZBTB11, ZNF778, KIF9, JRKL, FUS, NGF, ZFR, SMCR8, CDHR1, ETV5, IL17A, ATP6V0A4, ZNF880, PAX6, ENG, CRYBG2, ZNF416, MAGED2, MPHOSPH10, RHBDF2, PLEKHG4, PHLPP1, TTC29, FGF14, CPN1, PGAP1, LRGUK, CPSF6, ST8SIA4, LATS2, ZNF606, HOXA1, ZNF546, WNT8A, DAOA, SLC15A3, LCE3D, AGPAT4, RTN4, CCDC14, USP15, TDRD3, LARP7, COL13A1, GSK3B, MAP9, ISOC1, HNRNPM, RASSF2, HERC6, GPR17, PLEKHM3, PLAT, RBBP8NL, LRPPRC, PARP15, SYTL4, PTPRR, TEDC1, ESCO2, ACCS, ALPK2, MTF2, TDRD7, MANEAL, KDM6B, KATNB1, ZNF33A, CEP162, MAN2C1, PGM2, CSNK1G3, OR2D3, NSUN2, LMOD2, ZNF749, SOWAHC, GPRASP3, GTF2A1, TM7SF3, BTRC, UPRT, ZFP36L1, TRIM49, GSX2, BTN3A1, MOCS1, FOXD4L1, PARPBP, UGT2B15, BRF1, GPR68, TAF4, BRS3, GON4L, TLK1, RNMT, GABRA1, NEXN, TRAPPC11, KRTAP5-3, RBM46, CYLC2, RAD51AP2, TBR1, NEUROD6, RLIM, ZFP42, SHC3, LRRC30, PURG, NTF3, INPP5F, CCDC110, DHX40, SPZ1, ZNF239, SPAG1, UGT2B4, SLC3A2, TEKT4, IRAK4, PDE4B, IREB2, SAMD4A, CWC22, RMI1, SUCO, CSNK1D, SMYD3, PBX3, LARP4, FEZF2, PHLDA1, GATAD2B, KLHDC7B, RPAP1, OLFM3, CDR2, ATAD3B, YARS2, FBXO30, ARHGAP28, NKX2-1, ZNF622, SPAG6, GSDMC, KRT4, CYLC1, CXCR2, ACSL1, KLHL22, ADA2, SLC25A12, RABEP2, HEATR5B, CACUL1, B3GALT5, TPP2, ABHD2, ZFYVE9, IL15, CAMTA2, PDIA3, PPP3R2, CLEC1B, MCM6, TRIM51, SLC7A3, ST8SIA6, EPN1, ZFPM1, OBI1, MX2, ZNF354C, ABTB3, GCNT4, AOAH, GPRC5C, LIN7A, TACR3, FOLH1, GIPC3, CYP20A1, ACAD11, RASA2, GTF3C3, LSG1, ZNF334, UBQLN2, RASAL3, CCDC120, CPA1, CPSF2, STON1-GTF2A1L, PLK2, ZNF770, FANK1, PLEKHM1, ZC3H11D, BIN2, ODF2L, TENT4B, MYO1F, CD4, OR56B4, FCGRT, UGT2B11, MMRN1, FOXC1, SEZ6, PDE6C, SIX4, LSR, TRPC1, FOXF2, PRIM2, USP33, PTPN13, RPS6KA6, NR3C1, NCSTN, RARS1, MVK, RTN3, PCBP3, GDPD2, PLEKHA2, PPP6R3, RPGRIP1, CHRNB3, MFAP3, COG5, ZNF667, SLC22A25, ZNF805, VASN, TNNI3, CC2D2A, L3MBTL4, CLEC9A, SESTD1, SIGLEC9, DNAI1, TRAF3IP3, OXER1, GEMIN5, DAPK1, DNM1, THOC1, CBFA2T3, INSM2, ATG4D, CEP135, MATR3, CFB, EFCAB3, ARID4A, SPART, ZNF573, CDYL, MED23, CYP4B1, OR5M8, ADAM19, TAFA1, IER2, FRMD3, MEIS2, CENPN, ADRA1D, ITIH3, PJA1, CDH15, ATAD3A, FUT8, MRTFB, LIPI, KIF27, FSD2, ZNF282, DNAI3, RFPL1, THOC5, RCBTB2, CD226, IPO9, SECISBP2, GPR39, RSPO1, SLC18A1, RHPN1, KIAA1586, ADCK5, RDX, LTK, CDH7, LRTOMT, ARHGAP19, MAEA, HASPIN, GAP43, IFT80, MACIR, CATSPERE, GATA6, C1QTNF3, EOMES, FADS2, COLGALT1, KIAA0319, LRRC17, OSCP1, SLC17A9, CEP78, ADRB3, PATJ, SLC13A3, G3BP1, VPS13C, ITGB6, SELE, TMTC2, SLC47A1, SCIN, DNAI4, ACTL6B, EPAS1, AGO3, NCF2, LRRFIP2, DLGAP4, PDS5A, UBA1, CYP4F12, GLRA1, SLC26A8, TSC22D1, ELOVL4, RTL9, CREB3L1, ZIM2, TMPRSS12, RPS6KA5, SLC26A3, ZFP28, SGO1, FBXO24, TRIM35, AK9, ABCB9, ITGA10, SLC44A3, MTMR12, ARL11, CLEC18B, AKAP19, GIMAP8, ADGRG6, MNDA, NFKBIZ, TGFB1I1, ALKBH4, RANBP6, NLRP8, RHOT1, FOXM1, OR1A1, VSTM2A, PPP3CB, ZFX, ANKRD13A, ADGRG2, KIF3A, FBXL20, MAP3K19, SPAG9, DDHD1, AOPEP, ABCB5, ZNF777, MEI1, KCNJ16, GJA1, APAF1, TRPV2, RBL1, ARHGAP20, MYBPC1, MID2, MAX, KIR3DL2, MAML3, FGGY, SLFN5, MAB21L2, LZTR1, VWCE, ANKK1, GIMAP7, TXNDC16, SYCP1, MAT2B, CDH24, CILP, ZMYND8, OLR1, BRCA2, ZNF471, SAXO6, ARMC5, TUBGCP5, TPP1, FUBP1, KRTAP10-6, SOX13, TRIM45, EHBP1, MED15, VEGFC, VEPH1, SLFN13, CYP4V2, PKD2L1, DPEP3, LPAR6, IGSF5, MAP4K2, DNAAF9, RB1CC1, DYRK4, ATP2B4, ZNF677, MYO5B, BTN1A1, KIN, CLASP2, NTN4, GALNT8, CRIM1, DPYSL2, SCNN1D, ZNF534, LRRC37A3, VIPR2, ZNF226, MAP10, ST8SIA3, PTN, BPNT1, WIPF3, ACOT12, ERC2, SYTL1, ZBTB34, LSP1, TTF1, EXOC4, CAPRIN1, RUFY3, KCND3, PPDPFL, NUP153, VPS26C, MAP2K4, OR52E8, PROKR2, ZC3HAV1, TNFRSF8, TTLL11, EPSTI1, ELF2, GFAP, CIMAP2, HSF5, CLCN5, TFAP2A, SLC22A24, TBC1D9B, POTEF, SPATC1, CNTNAP3, RGS3, TRIM10, B2M, PSD3, MNMIP1, ZNF543, AHCTF1, FMO5, FAM169A, TFCP2, GATA3, DCAF1, DNA2, FAM78B, SUPT16H, ZNF540, EML4, RHOBTB1, ZNF837, PRSS35, PRAME, NOX5, POLR3B, EDNRA, EEA1, FNBP4, NPHP3, SPANXN3, COX10, BUB1, LUM, CLCN7, PMS2, MGAT5, OXCT2, GANC, ABCC11, PALMD, GRAP2, ELAC2, NOP53, RNF182, TROAP

Column: pnas.1901695116.sd07.xlsx-Sheet1-Colon
Genes (104): IDH2, MSH2, BCOR, MGA, RUNX1, TP53BP1, TBX3, FXR1, DCC, TAF1, MSH6, PCBP1, PIK3R1, ITSN1, ACSL6, ASPM, MAP3K4, BRWD1, FN1, CLSPN, ACVR1B, MUTYH, TCF7L2, MAP2K1, AXIN2, ACO1, GOLGA5, BPTF, PIK3CA, NUP107, KRAS, TGFBR2, MSR1, CASP8, CTCF, BMAL1, ZC3H11A, ADGRL2, TCF12, GNAS, SF3B1, ACVR2A, PMS2, RTN4, MED24, AKAP9, MED12, BMPR2, POLR2B, MYH10, CEP290, PPP2R1A, RAD21, PTEN, CREBBP, SMAD2, CDC73, SYNCRIP, NR4A2, ZFP36L2, EGFR, STAG2, ATRX, DIS3, AMER1, ELF3, WIPF1, BRAF, FOXP1, CNOT1, TP53, CDKN1B, CTNNB1, FBXW7, GATA3, NR2F2, SRGAP3, RBM10, TGIF1, CHD9, CDK12, NTN4, BMPR1A, DNMT3A, PTPN11, SOX9, PTGS1, CHD4, TRIO, SMAD4, SOS2, ARID1A, NUP98, SMC1A, NRAS, CUL1, PTPRU, APC, NF1, MLH1, MECOM, ATM, WT1, CAD

Column: pnas.1901695116.sd07.xlsx-Sheet1-Lung
Genes (184): AKT1, ACTG2, SMC1A, NTN4, EEF1B2, PHF6, CLASP2, NUP107, HSP90AB1, BRAF, NFE2L2, PIK3R1, AFF4, ERCC2, ACVR2A, MYB, KMT2C, TP53BP1, EP300, PSMA6, PTGS1, KEAP1, SOX9, CDKN2A, NEDD4L, PPP2R5A, EIF2AK3, MAX, CARM1, ACAD8, UPF3B, G3BP2, TCF7L2, DDX5, NPM1, HSPA8, TFDP1, BAP1, PTEN, SETDB1, IDH1, IRS2, ACVR1B, MED24, TP53, DDX3X, EZH2, PRRX1, G3BP1, EPHB2, STK4, FAT1, SVEP1, PBRM1, TOM1, SMAD4, STAG1, MRTFA, KLF6, GNAI1, MAP2K4, CCAR1, TAOK1, PAX5, CYLD, MMP2, FXR1, TCF12, SMARCA4, BMPR2, PPP2R1A, ADGRL2, BRWD1, PIP5K1A, EFTUD2, EIF4A2, SPRR3, NF1, MGA, LDHA, TCF4, MET, FMR1, PIK3CA, HSP90AA1, ERBIN, MLH1, STK11, MAP4K3, EPHA4, MAP3K4, LCP1, SIN3A, GPSM2, PTPN11, CUL3, MAP3K1, RHEB, ARID1A, PCSK6, BAZ2B, NF2, ACTG1, CAT, CAPN7, POLR2B, MSR1, CNOT4, ATM, PRPF8, TBL1XR1, MAP4K1, KDR, SYNCRIP, CTCF, PIK3R3, KRAS, ZNF814, SF3B1, STIP1, DHX15, ADAM10, ACO1, ARHGAP26, U2AF1, MEN1, TAOK2, CNOT3, PSMD11, GNG2, NCK1, AGO3, CHEK2, ARFGAP1, RASA1, COPS2, NUP98, RB1, CDH1, CIC, FGFR2, KDM6A, CDK12, RBM5, ZMYM2, CREBBP, CUL2, RBM10, ATIC, EGFR, MED17, TNPO1, ATP6AP2, FBXW7, HLA-A, RTN4, NRAS, SHMT1, KMT2A, CRNKL1, DNMT3A, MAP2K1, CSNK1G3, RIT1, SMAD2, CTNNB1, EIF4G1, MYH10, CASP8, NCKAP1, NTRK2, CCT5, SFPQ, CHD1L, SETD2, FN1, IREB2, CLSPN, CDKN1B, FUBP1, RAD23B, COL1A1, BLM, TGFBR2
